Source: Rummagene, which extracts columns of genes from supplementary tables. Genes are given as human symbols even where the study used another organism, and not in the table's order.

Genes (15): ULK1, ATG16L1, STING1, ATG4B, ATG14, BAX, RAB7A, TRAF3, ATG13, ATG12, GSK3B, ATG2B, TBK1, ATG5, IKBKB
Column: Data_Sheet_1.docx-1-Target_gene
Caption: used a bioinformatics analysis from TargetScan. The list of putative miR-199a targets (Supplementary Table **S2**)  Predicted targets of miR-199a from target scan  Click here for additional data file

Paper: PMC6048223
